Paper: PMC12857407
Source: Rummagene, which extracts columns of genes from supplementary tables. Genes are given as human symbols even where the study used another organism, and not in the table's order.

Column: mmc1.pdf-3-Gene
Genes (11): COL1A1 COL3A1 HPRT1 IL17RA IL17RC IL1B IL6 MMP1 MMP2 MMP3 TIMP1
